Paper: PMC12872592
Source: Rummagene, which extracts columns of genes from supplementary tables. Genes are given as human symbols even where the study used another organism, and not in the table's order.

Column: CCR3-14-e71903.nxml-TABLE_1-Gene
Genes (5): BSND CLCNKB KCNJ1 SLC12A1 SLC12A3
